Paper: PMC6092380
Source: Rummagene, which extracts columns of genes from supplementary tables. Genes are given as human symbols even where the study used another organism, and not in the table's order.

Column: 41598_2018_30655_MOESM1_ESM.xlsx-S5-Unnamed_1
Caption: 90 randomly selected samples. Primer352 was used to design primers listed in Supplementary Table **S1**  Supplementary Dataset
Genes (85): ESYT1, MYH4, RCAN1, SON, TBX1, IPO5, MYL3, CENPV, GPX1, MMP9, TNNI2, LXN, GBP1, LEAP2, GAS6, TRAP1, WWOX, MYG1, MYL4, LPAR4, G0S2, RTF1, STC1, TNNT1, ISCU, GAA, GFPT2, RGCC, SESN3, KRT8, ATP5PD, TNNC2, DGAT2, ACAA1, ECPAS, TRDN, APMAP, JPH1, MYBPC3, FABP2, CEBPA, DHX32, C1QC, PROS1, C1QL4, EPHA3, CIDEC, SCN4B, MYH7, PPM1K, VWF, F13A1, TNNI3, ACTC1, PLIN2, CCN2, MYH1, PDLIM5, FMO5, TECR, CD276, FLNC, TAAR1, TPM1, GREM1, CILP, MYOZ2, TRAF3IP2, UQCC5, TKT, APOA4, MSRB3, PRKAG2, MFAP4, CAV1, OAT, NEFH, GGACT, PLIN1, GBP3, RAN, MYH8, LAT2, ZG16, LCK
